Gene lists read by software from the paper's tables and supplementary files (Rummagene). Names were converted to human gene symbols, whatever the organism studied; row order is not kept.

Genes (11): ARID1A, BRCA1, BRCA2, CDK12, KRAS, NF1, NOTCH1, NOTCH3, PIK3CA, PPP2R1A, TP53
Column: v1.xml-TABLE_2-Gene

Genes (5): AKT2, CCNE1, KRAS, MDM2, MYC
Column: v1.xml-TABLE_3-Gene

Paper: PMC11949250
